Paper: PMC6131595
Source: Rummagene, which extracts columns of genes from supplementary tables. Genes are given as human symbols even where the study used another organism, and not in the table's order.

Column: fonc-08-00331.nxml--Gene
Caption: phenotype. The first point of commitment of glucose-6-phosphate to the glycolytic pathway involves the fructose-6-phosphate/fructose-**1**  Properties of the glycolytic enzymes acting on Fru-6-P/Fru-1,6-P2 substrate cyclePFK-MPFK-LPFK-PFBPase1FBPase2PFKFB1PFKFB2PFKFB3PFKFB4C12orf5
Genes (7): PFKFB1, PFKFB2, PFKFB3, PFKFB4, PFKL, PFKP, TIGAR
